Paper: PMC7844114
Source: Rummagene, which extracts columns of genes from supplementary tables. Genes are given as human symbols even where the study used another organism, and not in the table's order.

Column: tnsci-2021-0003.nxml--Unnamed_0
Caption: points for the individual genes, only IL10 expression showed a significant and negative correlation (**Table 3**)  Spearman correlations between ICH Volume at 24 h and fold change (2−ΔΔCt) from 0–2 to 3–5 daysIL10NFKB1NFE2L2PPARGSOD1REL
Genes (6): IL10, NFE2L2, NFKB1, PPARG, REL, SOD1
